Paper: PMC12681555
Gene lists read by software from the paper's tables and supplementary files (Rummagene). Names were converted to human gene symbols, whatever the organism studied; row order is not kept.

Column: main.nxml-Table_1-Target; mmc3.pdf-3-Unnamed_1
Genes (8): EDNRA, FURIN, GGCX, KEAP1, NOS3, PDE5A, SREBF1, TGFB1

Column: mmc2.xlsx-TableS4-Unnamed_12
Genes (70): ABCG8, ABO, ANGPTL4, APOB, APOE, ARHGAP26, ARHGAP42, ARHGEF26, ATXN2, BCAS3, CDH13, CDKN1A, CELSR2, CNNM2, COL4A2, DAB2IP, EDNRA, ELL, FCHO1, FES, FGD5, FGF5, FHL3, FN1, FOXC1, FTO, GUCY1A1, HHIPL1, IGF2BP1, IL6R, JCAD, KCNK5, LDLR, LIPA, LPA, LPL, MAGI3, MAT2A, MIA3, MORF4L1, MRAS, MSL2, NME7, NOS3, PALLD, PCSK9, PHACTR1, PLCE1, PLPP3, PRDM16, R3HCC1L, RAC1, SCARB1, SERPINH1, SHROOM3, SMAD3, SMG6, SWAP70, TNS1, TOM1L2, TRAIP, TWIST1, UMPS, VPS11, WDR12, ZC3HC1, ZEB2, ZNF335, ZNF831, ZPR1

Column: mmc2.xlsx-Table_S5-Unnamed_13
Genes (183): ABCG5, ABCG8, ABI2, ABO, ACAD10, ADAMTS7, AGPAT4, AIDA, ALDH2, ANGPTL4, APOB, APOC1, APOE, ARHGAP26, ARHGAP42, ARHGEF26, ATXN2, AXL, BCAM, BCAR1, BCAS3, BLTP3A, BORCS7, BRAP, BROX, BSND, C12orf43, C19orf38, CDH13, CDKN1A, CELSR2, CETP, CFDP1, CNNM2, COL4A1, COL4A2, CTRB1, CTRB2, CUX2, CYP17A1, CYP20A1, CYP46A1, DAB2IP, DCLRE1B, DNM2, EDNRA, ELL, ERP29, FAM177B, FCHO1, FES, FGD5, FGD6, FGF5, FHL3, FN1, FOXC1, FTO, FURIN, GGCX, GIP, GUCY1A1, GUCY1B1, HDAC9, HDGFL1, HECTD4, HHIPL1, HHIPL2, HIC1, HMBS, HNF1A, HNRNPUL1, HYOU1, ICA1L, IGF2BP1, IGF2R, IL6R, ILRUN, INPP5B, IP6K1, JCAD, KALRN, KANK2, KCNK5, LDLR, LIPA, LOXL4, LPA, LPL, MAGI3, MAN2A2, MANEAL, MAP1S, MAP3K4, MAPKAPK5, MAT2A, MIA3, MORF4L1, MRAS, MSL2, MTAP, MTF1, MYBPHL, NAA25, NBEAL1, NCK1, NDUFA12, NECTIN2, NME7, NME9, NOS3, NR2C1, NT5C2, OASL, PALLD, PCCB, PCIF1, PCSK9, PHACTR1, PHETA1, PLCE1, PLG, PLPP3, PPP2R3A, PRDM16, PSRC1, PTPN11, R3HCC1L, RAC1, RAPH1, RNF181, RPL6, SCARB1, SEMA5A, SERPINH1, SF3A3, SFTPB, SH2B3, SH3PXD2A, SHROOM3, SLC22A1, SLC22A2, SLC22A3, SLC35G2, SMAD3, SMARCA4, SMG6, SNF8, SNRPC, SREBF1, SRR, STAG1, STN1, SWAP70, TAF1A, TCF21, TDRKH, TGFB1, TMED1, TMEM116, TMEM150A, TMEM170A, TNS1, TOM1L2, TOMM40, TRAFD1, TRAIP, TTLL6, TWIST1, UBA7, UBE2Z, UMPS, USP39, VAMP5, VAMP8, VPS11, WDR12, ZC3HC1, ZEB2, ZNF335, ZNF652, ZNF831, ZPR1

Column: mmc2.xlsx-Table_S9-Table_S9_Transcriptome-wide_association_study_for_MTAG_HF_after_Bonferroni_correction_for_all_tissue-specific_genes
Genes (169): AAGAB, ABO, ACAD10, ADAMTS7, ADH1B, AIDA, ALDH2, APEH, ARHGAP42, ARHGEF26, ARL3, ARLN, ARNT, ATG9B, ATP5MC1, ATPAF2, B9D2, BCAR1, BCKDHA, BLM, BLTP3A, BMP1, BROX, BSND, CARF, CCDC97, CDC25A, CDHR4, CDKN2B, CELSR2, CEP70, CETP, CFDP1, CHST15, CORO6, CTSK, DAB2IP, DAG1, DAGLB, DCLRE1B, DDT, DDTL, DHX36, DMAC2, DRAP1, EDNRA, ERP29, EXOSC5, FAIM, FAM177B, FAM89B, FCHO1, FES, FGD6, FHL3, FURIN, GGCX, GGT7, GID4, GUCY1A1, HECTD4, HHIPL1, HMBS, HNRNPUL1, HOXB1, HOXC5, HSD17B12, ICA1L, IL20RB, IL6R, ILRUN, INPP5B, IRAK1BP1, IRS1, JCAD, KANK2, KCNH4, KCNK5, KEAP1, KLF2, KLHL35, LIPA, LIPC, LOXL4, LPA, LPL, MAGI3, MAP1S, MAPKAPK5, MAS1, MAT2A, MIA3, MIF, MON1A, MRAS, MRPL9, MSL2, MST1R, MTAP, MTF1, MYEOV, MYO9B, NAA25, NAT2, NBEAL1, NCK1, NME5, NOS3, NSF, PACRG, PCSK9, PDE5A, PDGFD, PHACTR1, PHETA1, PHF19, PHIP, PLEKHO1, PLPP3, POC1B, PRAM1, PSRC1, QPCTL, RAB5C, RBM6, RIIAD1, RNF123, RRP1B, SCARB1, SEMA5A, SF3A3, SH2B3, SHROOM3, SLC22A1, SLC22A3, SMAD3, SMARCA4, SMG6, SNF8, SNRPC, SORT1, SPDEF, SREBF1, SSH2, STN1, SUSD2, SYPL2, TCF21, TGFB1, TIMM29, TMED1, TMEM106B, TMEM116, TMEM150A, TOM1L2, TRAFD1, TTLL6, UBA7, UBE2Z, UNC13D, USP36, USP39, UTP11, VAMP5, VPS11, ZC3HC1, ZEB2, ZNF878, ZPR1

Column: mmc2.xlsx-Table_S10-Table_S10_Transcriptome-wide_association_study_for_GWAS_HF_after_Bonferroni_correction_for_all_tissue-specific_genes
Genes (12): AGAP5, CELSR2, GTF2I, GTF2IRD2, IRF2BP1, MYOZ1, NME5, POFUT4, POM121C, PSRC1, SORT1, SYNPO2L

Column: mmc2.xlsx-Table_S16-Table_S16_Animal_knockout_models
Genes (60): ABCG8, ANGPTL4, APOB, APOE, ARHGAP26, ARHGAP42, ARHGEF26, BCAS3, CDH13, CETP, CNNM2, COL4A2, DAB2IP, EDNRA, ELL, FCHO1, FES, FGD5, FGF5, FHL3, FN1, FOXC1, GUCY1A1, HHIPL1, IGF2BP1, IL6R, JCAD, KCNK5, LDLR, LIPC, LPL, MAGI3, MAT2A, MORF4L1, MRAS, MSL2, NME7, NOS3, PALLD, PCSK9, PLCE1, PLPP3, PRDM16, R3HCC1L, RAC1, SCARB1, SERPINH1, SHROOM3, SMAD3, SREBF1, SWAP70, TNS1, TOM1L2, TRAIP, UMPS, VPS11, WDR12, ZC3HC1, ZNF335, ZNF831

Column: mmc2.xlsx-Table_S17-Unnamed_4
Genes (19): ADH1B, ALDH2, CETP, CTSK, EDNRA, FURIN, GGCX, INPP5B, IRS1, KEAP1, MIF, MTAP, NOS3, NSF, PDE5A, PDGFD, SREBF1, TGFB1, UMPS

Column: mmc2.xlsx-Table_S18-Unnamed_4
Genes (6): APOE, CDKN1A, LPA, LPL, SCARB1, TGFB1
